Paper: PMC4492280
Source: Rummagene, which extracts columns of genes from supplementary tables. Genes are given as human symbols even where the study used another organism, and not in the table's order.

Column: v1.xml-Table_1-GN
Genes (7): APOD APOC1 LGALS3BP CA1 GP5 KLKB1 S100A9

Column: v1.xml-Table_2-GN
Genes (30): C8B CFH APOE KLKB1 KRT14 PPRC1 DEFA1 SERPING1 PF4 APOC2 C8A CD14 AHSG APOC1 IGFALS GSN LGALS3BP APOD RAE1 GC PGLYRP2 VTN S100A9 C1R GPX3 THBS1 SERPINA5 KNG1 APOC3 APOM

Column: v1.xml-Table_3-Protein_ID
Genes (7): GPX3 APOD CD14 VTN APOC2 APOM SERPINA5
